Source: Rummagene, which extracts columns of genes from supplementary tables. Genes are given as human symbols even where the study used another organism, and not in the table's order.

Genes (150): ABCC8, ACTB, ALCAM, ANXA4, APLP1, APLP2, APP, ARID3A, ATF3, ATP1B1, AUTS2, BCL11B, BCOR, CACNA2D1, CADPS, CALM2, CBFA2T2, CCND1, CCND3, CCNT2, CDC14B, CDH1, CDKN2AIP, CELF2, CHD2, CHD7, CHGA, CLOCK, CMIP, CNOT6L, CPE, CREB1, CREM, DACH1, DTYMK, E2F1, EBF1, EGR1, ELF5, EMB, EML5, ETV1, EZH2, FOS, FOXO1, FOXO3, FOXP1, FOXP2, GHR, GLUD1, GLUL, GNAS, GNG12, GRB10, GSE1, GSPT1, GSTZ1, GTF2B, H2AZ1, H2AZ2, HDAC6, HMGN3, HNF4A, HPCAL1, HSPA8, IGF1R, IMMP1L, ISL1, JARID2, KDM1A, KDM2B, KDM5A, KDM5B, KLF6, KRT18, KRT7, KRT8, LMNB1, LURAP1L, MAML3, MAP1B, MARCKS, MDK, MEF2A, MEIS2, MNX1, MPZL1, MTCH1, MXI1, NFIB, NKX2-2, NR3C1, NR4A2, NUCKS1, PAM, PARD3, PAX6, PBX1, PCLO, PDX1, PPIB, PPP3CA, PRDM16, PROM1, PTBP3, PTPRN2, RAP1B, RAP1GAP2, RBFOX3, RBMS3, RBPMS, RCOR2, RCOR3, REST, RGS17, RNF130, RORA, RPH3AL, RPL32, RPS19, RPS2, RPS4X, RPS8, RUNX1T1, SETBP1, SLC35B1, SMC4, SOX9, SPINT1, SPINT2, SREBF2, ST3GAL6, STARD10, STAT3, TAGLN2, TCF7L2, TOX, TOX3, TPM1, TPM4, TRIM35, TSHZ2, TSPAN7, TTR, TUBB3, USF2, VDR, YPEL3, ZBTB20, ZEB1
Column: elife-108950-fig2-data1.csv--gene

Paper: PMC13577664
